Paper: PMC5341158
Source: Rummagene, which extracts columns of genes from supplementary tables. Genes are given as human symbols even where the study used another organism, and not in the table's order.

Column: srep44172.nxml--Gene_name
Genes (12): LORICRIN, CXCL3, S100A8, CXCL1, KRT10, BSG, TNF, GAPDH, S100A7, S100A9, CXCL2, IL17C
